Source: Rummagene, which extracts columns of genes from supplementary tables. Genes are given as human symbols even where the study used another organism, and not in the table's order.

Genes (10): CD19 CD2 CD22 CD34 CD4 CD5 CD7 CD8A MME PTPRC
Column: medarch-73-311.nxml--Flow_cytometric_findings
Caption: The frequency of types of markers was evaluated in **Table 1**  Frequency of markersCD10CD19CD20CD22CD5CD2CD3CD7CD34CD45HILADRCD4CD8

Paper: PMC6885216
